Paper: PMC9397582
Gene lists read by software from the paper's tables and supplementary files (Rummagene). Names were converted to human gene symbols, whatever the organism studied; row order is not kept.

Column: v1.xml-Table_1-Protein_human
Genes (15): AUP1, FAM8A1, HERPUD1, MARCHF6, OTUB1, RNF103, RNF170, RNF5, STUB1, TMUB1, TRIM13, USP13, USP25, VCPIP1, YOD1

Column: v1.xml-Table_2-Other_names
Genes (8): DNAJB2, DNAJC10, FAF2, GET4, HSPA5, P4HB, TOR1A, UBL4A
